Paper: PMC8604452
Source: Rummagene, which extracts columns of genes from supplementary tables. Genes are given as human symbols even where the study used another organism, and not in the table's order.

Column: IANN_53_1937694.nxml--Description
Caption: positive associations with the abundance of Treg cells, indicated their immunosuppressive effects (Figure S2; **Table 1**)  Correlation analysis between IL4I1, ITGB7, and FUT7 and relate genes and markers of immune cells in GEPIA2CoreT cell (general)CD3ECD2TAMCD68IL10M1 macrophageIRF5COX2M2 macrophageVSIG4MS4A4ATfhIL21Th1STAT4STAT1IFN-γTNF-αTh2STAT6STAT5AIL13Th17IL17ATregCCR8TGFβT cell exhaustionLAG3TIM-3CXCL13
Genes (19): CCR8, CD2, CD3E, CD68, CXCL13, IL10, IL13, IL17A, IL21, IRF5, LAG3, MS4A4A, MT-CO2, STAT1, STAT4, STAT5A, STAT6, STIM1, VSIG4
